Paper: PMC11099032
Source: Rummagene, which extracts columns of genes from supplementary tables. Genes are given as human symbols even where the study used another organism, and not in the table's order.

Column: 41467_2024_48503_MOESM7_ESM.xlsx-Supplementary_Fig_8-Unnamed_2
Genes (18): GALNT12, GALNT11, GALNT13, GALNT17, GALNT16, GALNT5, GALNT18, GALNT10, GALNT15, GALNT8, GALNT4, GALNT1, GALNT2, GALNT6, GALNT7, GALNT14, GALNT3, GALNT9

Column: 41467_2024_48503_MOESM7_ESM.xlsx-Supplementary_Fig_20-Unnamed_2
Genes (17): GALNT11, GALNT5, GALNT14, GALNT18, GALNT7, GALNT8, GALNT10, GALNT2, GALNT3, GALNT13, GALNT6, GALNT9, GALNT4, GALNT15, GALNT16, GALNT12, GALNT1
